Paper: PMC5546728
Gene lists read by software from the paper's tables and supplementary files (Rummagene). Names were converted to human gene symbols, whatever the organism studied; row order is not kept.

Column: dddt-11-2265.nxml--Targets
Caption: derivatives (DM1), and the other one utilizes calicheamicin DNA strand-breaking agent as shown in **Table 2**  List of ADCs and their endocytosis and mode of actionCD30HER2CD22CD33CD19CD79bGPNMBPSMACD138CD56CD74CA6/DS6CA-1XMesthelinCD70CD66e/CEACAMSCriptoIntegrinFRγ (folate)EGFRNectin 4CD37AGS-5
Genes (13): CD19, CD22, CD33, CD37, CD70, CD74, EGFR, ERBB2, FOLH1, GPNMB, NCAM1, SDC1, TNFRSF8
